Paper: PMC12131582
Source: Rummagene, which extracts columns of genes from supplementary tables. Genes are given as human symbols even where the study used another organism, and not in the table's order.

Column: 13287_2025_4408_MOESM1_ESM.docx-4-Gene_name
Genes (10): MYL7, TNNI3, MYL2, CACNA1C, FABP3, RPL37A, RYR2, MYH6, TNNI1, MYH7
